Paper: PMC12630888
Source: Rummagene, which extracts columns of genes from supplementary tables. Genes are given as human symbols even where the study used another organism, and not in the table's order.

Column: 41598_2025_24649_MOESM3_ESM.xlsx-Cluster1-Protein
Genes (297): ABI1 ACAP2 ACAT2 ACSL3 ACTR3 ACYP1 ADA AGPAT4 AHDC1 AHNAK AJUBA ALDH16A1 ALDH2 ANPEP APBB1 ARHGAP42 ARHGEF12 ARHGEF2 ARID1A ARID2 ARID3A ARL3 ASCC3 ATM ATP6V1G1 ATRX AVL9 BAZ2A BIRC6 BLVRA CA2 CBFB CBLB CCAR2 CD276 CD99 CDC40 CDC42EP4 CDO1 CDS2 CDYL CEP170 CEP41 CFAP20 CGNL1 CHD7 COL1A1 COLGALT1 COMMD1 COPB1 COPB2 COPG2 COPS7B CPNE3 CPPED1 CRABP2 CRBN CRK CST3 CTSB CUTC CYBC1 CYFIP1 CYP27A1 DAD1 DCAF7 DCUN1D1 DDX17 DHX9 DIABLO DOCK1 DOCK6 DROSHA DSC2 DVL2 EBP EFNB3 EFS EHBP1 EHMT2 ELMO1 EP400 EPB41L5 EPHB2 EPHB3 ERC1 ERP44 ESYT1 EXOSC5 EXOSC6 FAF2 FASN FNTB FOCAD FOXK1 FOXK2 G6PD GANAB GATA6 GCC1 GLIPR2 GLYR1 GNAI1 GNB4 GTF3C5 H1-10 H1-2 H1-4 H2AC4 H2AX H3-3B H3-7 HACD2 HAT1 HAUS5 HDAC7 HECTD1 HMG20B HMGA2 HMGN2 HNRNPA0 HOMER3 HOOK3 HVCN1 IFT27 IGF1R INA INTS2 INTS4 INTS5 IPO9 IRGQ ISYNA1 ITGA5 JCAD KATNB1 KDM4B KIF5B KLC2 KRT18 KRT19 KRT8 LBR LDAH LLGL1 LMNB2 LZTFL1 MACROH2A1 MACROH2A2 MALT1 MAP1B MAP7D1 MAPK3 MOV10 MPG MRI1 MSI1 MTHFS MVD MYD88 NAV1 NBAS NCAM1 NCK2 NCOA2 NEIL2 NELFB NFKB2 NONO NR2F6 NRP2 NSDHL NSF NTMT1 NUP188 NXF1 OGFR P3H4 PALM PAXBP1 PBX1 PBX2 PBX3 PC PCBP4 PDCD4 PDGFRA PDLIM7 PGM2 PGP PLEKHG3 PLOD3 POLDIP2 PPFIBP1 PPOX PPP1R18 PPP1R7 PPP1R9B PPP2R5D PPP4R1 PREX1 PRKD1 PRKDC PRKRA PRRX2 PRTG PRXL2A PSMD9 PSME4 PTGIS PTPRG PTPRS RAB14 RABEP2 RAVER1 RBM12B RBM14 RBM15 RBM15B RBM3 RBM8A RBMX RBP1 RC3H1 RFX5 RILPL1 ROR1 RPE RPN1 RPRD1B RPRD2 SCYL1 SDF2 SEMA4C SEPTIN11 SEPTIN9 SERPINH1 SESTD1 SF3B3 SFT2D2 SH3BGRL3 SLC16A2 SMARCA1 SMARCB1 SMCHD1 SMTNL2 SNAP29 SNRNP200 SNRPA SNRPF SNX6 SORD SOX11 SPIN1 SPTBN2 SRGAP2 STAG1 STAU2 STK11IP SUMF2 SYMPK TASOR TBCB TCERG1 THOC1 TIA1 TKFC TMED1 TMEM131 TNC TOM1L2 TOMM34 TOR1AIP1 TP53I11 TRRAP TSPAN6 TTC33 TUBA1A TUBA4A TYMS U2AF1 UBA1 URB2 USP24 VCP VIM WDR91 YES1 YPEL5 ZC3H7B ZFC3H1 ZFR ZMYM3 ZMYM4 ZNF318 ZNF516 ZNF618

Column: 41598_2025_24649_MOESM3_ESM.xlsx-Cluster2-Protein
Genes (451): AACS AAMP ABCE1 ABCF1 ACTN4 ADAR ADRM1 AGO2 ALDH18A1 ALPL ANAPC7 ANGEL2 APRT ARCN1 ARFIP1 AS3MT ATF1 ATL2 ATL3 ATXN2L BCCIP BCL10 BEND3 BOD1L1 BOP1 BPTF BRIX1 BTF3 BUB1 BUB3 BYSL C11orf98 C1QBP C1orf174 C9orf78 CACYBP CAMSAP3 CAP1 CASC3 CBX3 CCDC25 CCDC86 CCNB1 CCT2 CCT3 CCT4 CCT5 CCT6A CCT7 CCT8 CDC23 CDC37 CDCA8 CDK1 CDK12 CECR2 CEP43 CERS2 CFAP298 CGN CHERP CHORDC1 CIP2A CKMT1B CLNS1A CMIP CNDP2 COA7 COPZ1 COTL1 CSE1L CSNK2A1 CWC27 CYB5R2 DARS1 DAXX DBN1 DCAF13 DCUN1D5 DDX10 DDX18 DDX27 DDX39A DDX42 DDX46 DDX5 DHODH DIS3 DNAAF2 DNAJA1 DNAJC7 DNAJC8 DNMT3A DPH2 DPH6 DPP3 DUS2 EBNA1BP2 EDF1 EDRF1 EEF1B2 EEF2 EFHD2 EFTUD2 EIF1 EIF1AX EIF2S3 EIF3D EIF3E EIF3G EIF3H EIF3I EIF3K EIF4E EIF5A EIF5B ELAC2 ELOA EML4 ENO1 ENY2 EPHX1 ERCC6L ERP29 EXOSC8 F11R FADD FARSB FKBP4 FLAD1 FLNA FTH1 FTL FUS G3BP1 GART GCSH GEMIN5 GET3 GGCT GINS1 GINS2 GINS3 GLMN GLRX3 GMPS GNL2 GNL3 GNL3L GOLPH3 GPN1 GRPEL1 GSTP1 GTF2E1 GTF2E2 GTF2I GTF3C4 HACL1 HDAC2 HDLBP HEATR1 HGH1 HLA-A HM13 HMGA1 HMGB1 HMGB3 HNRNPF HSP90AB1 HSPA5 HSPA8 HYPK IFITM3 IGF2BP3 ILF2 IMPDH2 IPO5 IQGAP1 IVNS1ABP IWS1 KARS1 KIF15 KIF23 KIF5C LARP1 LIG1 LIMA1 LIN28A LPCAT1 LRPAP1 LRRC40 LRRC59 LSG1 LSM2 LUC7L MAD2L1 MAP7D3 MAT2A MCM2 MCM3 MCM4 MCM5 MCM6 MCM7 MED15 METTL2B MGME1 MIPEP MLH1 MORF4L1 MORF4L2 MRTO4 MSH2 MSH6 MTA3 MTHFD1 MTHFD2 MTMR12 MTREX MYL6 NAA15 NAMPT NASP NAT10 NCAPD2 NCAPG NCAPH NCOR2 NDC1 NDC80 NIFK NLN NMD3 NME1-NME2 NMT1 NOC3L NOP16 NOP53 NPM1 NRDC NSUN2 NTHL1 NUCLEOLIN NUDC NUDCD1 NUDT1 NUF2 NUP214 NUP35 NUP43 NUP50 NUP62 NUP85 NVL OAT PA2G4 PABPC1 PACSIN2 PAK1IP1 PAPOLA PBDC1 PCNA PCNP PDCD11 PDCD6IP PDIA3 PDS5A PELO PES1 PGD PHF23 PHGDH PINX1 PIR PITHD1 PLCB3 PMM2 PMS1 PNISR PNP POLA1 POLD3 POLR1C POLR2E POLR2H POR PPA1 PPAN-P2RY11 PPAT PPIA PPID PPM1G PRIM2 PRMT1 PRPF19 PSIP1 PSMG1 PTPN2 PUM3 PWP1 PYCR2 RAB3D RAB8A RACK1 RAN RANBP1 RANBP2 RANGAP1 RBM28 RBM34 RCC2 RCL1 RCN3 RFC1 RFC2 RFC4 RFC5 RPA1 RPAP3 RPF2 RPL10 RPL11 RPL12 RPL18 RPL18A RPL23 RPL23A RPL27 RPL29 RPL3 RPL31 RPL32 RPL35 RPL35A RPL38 RPL4 RPL5 RPL6 RPL7 RPL7A RPL8 RPLP0 RPS10 RPS11 RPS12 RPS15 RPS16 RPS19 RPS2 RPS21 RPS23 RPS25 RPS27 RPS3A RPS4X RPS6 RPS9 RPSA RPUSD2 RRBP1 RRM1 RRP1 RRP12 RRP1B RRP36 RRS1 RUVBL1 RUVBL2 SALL4 SERBP1 SET SETDB1 SF3A1 SHMT2 SKA2 SLIRP SMARCA5 SMC2 SMNDC1 SNAP23 SORL1 SRBD1 SRM SRP54 SSR1 SSRP1 SUGT1 SUMO1 SURF6 SUZ12 SYNCRIP TAF4 TAF9 TAGLN2 TBL3 TCEA1 TCP1 TEX10 TIMELESS TIPIN TMA16 TMED10 TMEM214 TMOD3 TMX1 TNPO1 TOE1 TOMM40 TRIM28 TRIM71 TRIP13 TRMT112 TSR1 TTC27 TTC4 TUBB2B TWF2 TXLNA TXN TXNDC5 TXNL1 UBE2S UBN2 UPF1 USP36 UTP14A UTP15 UTP18 UTP20 VPS4B VRK1 VRTN WARS1 WDHD1 WDR12 WDR3 WDR33 WDR36 WDR55 WDR75 XPOT XRCC5 YTHDF2 YY1 ZCCHC8 ZHX2 ZMPSTE24 ZNF532 ZNF593 ZNF622 ZNRD2

Column: 41598_2025_24649_MOESM3_ESM.xlsx-Cluster3-Protein
Genes (428): AARS1 AASS ACAD8 ACOT7 ACSL4 ACTB ADD2 ADSL ADSS2 AGPS AHCY AK4 ALB ALDH1B1 ANLN ANXA1 AP1M2 AP3B1 APP ARFGEF1 ARL2 ARMC6 ASL ASNS ATG3 ATIC ATP1B3 ATP6AP1 ATP6V1C1 AURKA BOD1 BTF3L4 CAB39 CALM2 CALR CAPG CAPRIN1 CARHSP1 CASP3 CCDC6 CD2AP CDC123 CDC16 CDC7 CDCA2 CDKAL1 CDV3 CEBPZ CEMIP2 CENPF CEP85 CHAF1A CHEK1 CHMP2B CLDN6 CLIC1 CLIC4 CLINT1 CLUH CNN2 CNOT12 COX4I1 COX5B COX7A2 COX7C CPD CPT1A CRABP1 CSDE1 CTPS1 CTTN CWC22 CXADR CYCS CYP51A1 DAP3 DCLK1 DCPH1 DDAH1 DDX19A DDX19B DDX21 DDX24 DDX31 DDX3Y DDX6 DEK DHFR DHX33 DKC1 DNAJA2 DNAJB6 DNMT3B DNTTIP2 DOHH DPPA4 DRG1 DTD1 DUT ECPAS EEF1A1 EEF1E1 EEF1G EEF2K EIF2A EIF2D EIF2S2 EIF3A EIF3B EIF4A1 EIF4G2 EIF5 EMG1 ENOPH1 EPCAM EPHA2 EPRS1 ERBB2 ERLIN1 ETF1 FAM3C FANCI FASTKD2 FASTKD4 FAU FGD4 FGF2 FTSJ3 G3BP2 GABARAPL2 GALNT1 GAPDH GARS1 GCA GCN1 GDAP1 GDI2 GFPT2 GFUS GGA3 GJA1 GLA GLDC GMDS GMPR2 GNPDA1 GOLM1 GOPC GPC4 GRWD1 GTPBP4 GULP1 HDGF HEBP1 HELLS HEXB HLTF HMBS HMOX1 HMOX2 HNRNPU HPRT1 HSD17B4 HSPA2 HSPA4 HSPA9 HSPD1 HSPE1-MOB4 IARS1 IDE INCENP IPO8 IQGAP2 ITPA ITPK1 JARID2 JMJD1C KIF11 KIF2C KNOP1 KPNA2 L1TD1 LAD1 LARS1 LARS2 LASP1 LDHB LGALS3BP LMCD1 LONP1 LRPPRC LRSAM1 LTA4H LUZP1 LYAR MAN2A1 MANBA MAPRE2 MARS1 MCAM MDN1 MELK MESD METAP2 METTL13 MFGE8 MIS18A MKI67 MRFAP1 MRPL1 MRPL11 MRPL39 MRPL41 MRPL44 MRPL49 MRPS16 MRPS22 MRPS23 MRPS31 MRPS6 MRPS7 MTHFD1L MTX2 NAA10 NAP1L1 NARS1 NDUFAF2 NIP7 NLRP2 NOC2L NOL11 NOP58 NOPCHAP1 NSD1 NUDT9 NUFIP2 NUP93 NXN OCLN PAIP2B PARN PARP1 PAWR PCBP1 PCK2 PDAP1 PDCL3 PDLIM1 PEBP1 PEG10 PEPD PFN1 PGAM5 PLAA PLD3 PLIN2 PLK1 PLS1 PLS3 PMPCB PNPT1 PODXL POLE3 POLR2G POLR3D POU5F1 PPP2R1A PQBP1 PRDX6 PRIM1 PRKCI PRMT3 PRORP PRRC2B PSAT1 PSMA3 PSMA4 PSMC2 PSMC5 PSMD11 PSMD13 PSMD7 PSMG2 PTMA PTRH2 QARS1 QRICH1 QSOX2 RAB13 RAB18 RAB34 RAB3GAP2 RAB7A RARS1 RBM27 RBPJ RBPMS2 RDH11 REEP5 REXO2 RIF1 RIOK1 RIOK2 RPA3 RPL10A RPL13A RPL21 RPL22 RPL22L1 RPL26 RPL30 RPL7L1 RPL9 RPLP1 RPLP2 RPS13 RPS14 RPS26 RPS3 RPS7 RPS8 RRM2 RSU1 RYBP SAAL1 SALL2 SAMHD1 SCO1 SDAD1 SEPHS1 SH3GL1 SIRT1 SKA3 SLC1A5 SLC38A1 SLC39A10 SLC39A14 SLC3A2 SLC7A3 SLC7A5 SMC4 SMPDL3B SMYD5 SNX5 SPART SPDL1 SPG7 SPINT1 SQSTM1 SRFBP1 SRPRA SRSF11 SRSF7 SSB STAT1 STAT3 STAU1 STK26 STRBP STXBP3 SUMO3 SYAP1 TACC3 TAGLN TALDO1 TARS1 TBC1D4 TES TF TFRC TGOLN2 THUMPD3 THYN1 TIMCC TIMM44 TJP2 TMEM165 TMEM87A TMX2 TOMM70 TPP2 TPT1 TRAP1 TRIM24 TRIM25 TRMT10C TSLIG3A TTC1 TTC19 TTF2 TTK TUBB2A TUBB3 TUT1 TXLNG TXNDC9 TXNRD1 UBAP2 UBE2C UBE2K UBE2O UCHL1 UCK2 UGP2 UMPS UPF2 UQCRB USP7 UTP11 UTP25 UTP6 VAMP8 VARS1 VASP VAT1L WDFY1 WDR43 WDR46 WEE1 YARS1 YBX1 YBX3 YWHAH ZC3H15 ZIC2 ZNF281 ZWINT ZYX

Column: 41598_2025_24649_MOESM3_ESM.xlsx-Cluster4-Protein
Genes (388): AAMDC AARS2 AASDHPPT ABHD14B ABI2 ACSL1 ACTR10 ACTR1A ACTR1B ACTR2 ADD3 ADPRS AGPAT1 AKR1B1 AKR7A2 AKT1 ALDH6A1 ALDH7A1 ALPK3 AMFR ANXA4 ANXA6 AP2A1 ARAP1 ARFGAP2 ARFGEF2 ARHGAP35 ARHGAP5 ARHGEF7 ARPC1A ARSA ARSB ARVCF ATP2B4 ATP5MG B3GAT3 BAG3 BCO2 BMP5 BPNT2 C5orf24 CA14 CALB2 CALCOCO1 CAND1 CAP2 CARS2 CASZ1 CBLL1 CBX8 CCDC134 CCDC22 CCDC88A CCS CDC42BPB CDK5 CDK6 CELF2 CKAP4 CLASP1 CMTR1 COG1 COG2 COL14A1 COL18A1 COL2A1 COPS6 CPE CPNE1 CRAT CRIP2 CSK CTNND2 CTSZ CUL3 CUL5 CYRIB DAAM1 DCAKD DCXR DDAH2 DENND5B DERPC DHTKD1 DIP2B DNAJB2 DNAJC13 DNAJC5 DNM1L DOCK7 DPYSL5 DSP DSTN DYNC1H1 DYNC1I1 DYNLL2 EDC4 EEFSEC EIF4G3 ELMOD2 EPM2AIP1 ERMP1 ERO1A EXOC3 EXOC8 FAM114A2 FAM168A FBN2 FDPS FILIP1 FLNC FN1 FN3K FN3KRP FUBP3 FXR2 FYTTD1 GALE GALNS GALT GATAD2B GBE1 GBF1 GDI1 GHITM GIT2 GNAQ GNAS GNB1 GNB2 GNG12 GOLGA2 GOLGA7 GOLIM4 GPD2 GPHN GPX1 GRIPAP1 GSS GSTO1 HAGH HARS2 HDAC6 HERC4 HMGCL HNRNPH2 HNRNPLL HNRNPUL1 HS2ST1 HSD17B10 HSPA1B HSPG2 HTRA1 IGF2BP2 ILK IMPA1 INPP5A INPPL1 INTS1 IRF2BP1 ISOC1 JUP KCTD12 KDM5C KHDRBS2 KLC4 KTN1 LAMA1 LANCL1 LCP1 LMF2 LMOD1 LPGAT1 LPP LRRC57 LSS LYPLA1 MAN2B1 MAP1A MAP4K5 MAPK14 MAPK9 MARK1 MARK3 MAVS MCAT MCCC1 MCM3AP MEAK7 MFN1 MGARP MIF MMP15 MON2 MPI MPP7 MRC2 MRPL27 MRPL58 MSMO1 MTFR1L MTOR MVK MYADM MYL4 MYLK3 MYO1D MYOF MYOM1 NADK2 NAGK NAPA NCCRP1 NDUFA7 NDUFB10 NDUFB4 NEBL NEDD4L NEK9 NELFCD NES NID1 NID2 NIPSNAP1 NIPSNAP3A NR2F2 NUBP1 NUDT16 NXT1 OTUB1 OXSR1 P4HA2 PAFAH1B3 PAK4 PALLD PALM2AKAP2 PARVA PBXIP1 PCYOX1L PDE4D PDK1 PDLIM5 PDPK1 PDXP PEF1 PFKM PGLS PHPT1 PI4K2A PI4KA PIP4K2B PIP4P2 PITPNA PKN2 PKP2 PLIN3 PLPBP PLXNA1 POGLUT3 PPM1F PPP1CB PPP1R13L PPP1R14C PPP1R3E PPP2CA PPP2R3A PRAF2 PRDX2 PREB PRKAR1A PRKAR2A PSEN1 PSMC6 PTGFRN PTGR1 PTPA PURB PXDN QPRT RAB11FIP1 RAB21 RAB5B RABEP1 RABGAP1 RABGEF1 RALGAPA1 RALGAPB RASA1 RBM38 RELA RETSAT RFTN1 RHOC RNF214 RNH1 ROCK1 RPS6KB2 RPTOR SCAMP3 SCARB2 SCD5 SCRIB SCYL2 SEC16A SEC22B SEC23A SEC24C SEC31A SENP8 SEPTIN8 SERPINB1 SERPINB6 SFXN1 SGPL1 SH3BP4 SH3GLB1 SH3KBP1 SHROOM2 SKIC3 SLAIN2 SLC25A1 SLC25A24 SLC30A9 SMAD2 SMARCD3 SMYD1 SNF8 STAT5B STRIP1 STRN STX7 STX8 SUGP2 TAB2 TAOK1 TAX1BP3 TBC1D13 TBC1D9B TBX20 TCEA2 TFG THOC5 TIMMDC1 TIPRL TLN1 TLN2 TMEM109 TMEM263 TMEM65 TMX3 TNNC1 TOM1 TOP3B TRIOBP TSC2 TSG101 TST TTC28 UBA3 UBE2L6 UFL1 UGGT1 USP5 VAC14 VAMP3 VCAN VPS13C VPS26B VPS35 VPS37B VPS52 VWA5A WASF1 WDR81 WFS1 WIPF2 WIPI2 WNT2 WRNIP1 XPNPEP3 XPO4 XPO7 XPR1 YKT6 ZC2HC1A ZCCHC3 ZDHHC17 ZNG1B

Column: 41598_2025_24649_MOESM3_ESM.xlsx-Cluster5-Protein
Genes (382): AATF ACACA ACLY ACTL6A ACTR8 ADNP AHSA1 AKAP8 ANP32A ANP32B ANP32E ANXA2 ANXA5 APEH APOE AQR ARGLU1 ARID3B ARPC1B ARSL ASF1A ASRGL1 ASS1 AUP1 BAIAP2L1 BAZ1B BMS1 BOLA2 BRD2 BRD3 BRD4 BSG BUD13 C19orf53 CACHD1 CAD CARM1 CBX1 CBX2 CBX5 CCAR1 CCDC47 CD63 CDC25C CDC50A CDK11B CEP131 CFDP1 CHAMP1 CHD1 CHD1L CHD8 CMBL CNN3 CNOT1 COIL COL1A2 CORO1B CPSF1 CPSF3 CREBBP CRTAP CSNK2B CSRP2 CTCF CTDP1 CTR9 CTSV CUL1 CWF19L1 DDB1 DDOST DDT DDX20 DDX23 DDX50 DDX52 DHCR24 DHPS DHX15 DHX38 DHX40 DIAPH1 DIMT1 DKK4 DNAAF5 DNAJB1 DNAJB12 DPF2 DSG2 EHMT1 EIF2B1 EIF3C EIF3F ELP1 ENAH EPB41 ESF1 EXOSC10 EXOSC2 EYA3 FABP5 FAM50A FDFT1 FEN1 FIP1L1 FKBP10 FSCN1 FSTL1 GEMIN8 GFPT1 GLUL GNL1 GNPNAT1 GPATCH8 GTF2F1 GTF3C1 GTF3C2 H1-1 H1-3 H1-5 H2AZ1 HBS1L HDAC1 HEXA HMGB2 HNRNPA1 HNRNPM HNRNPR HNRNPUL2 HSP90AA1 HSP90B1 HSPH1 HTATSF1 HUWE1 HYOU1 IMPA2 IPO4 IRF3 ITM2C KDM3B KHDRBS3 KIF4A KPNB1 KRI1 KRR1 KYAT3 LAMP1 LAS1L LIG3 LMAN2 LMNB1 LSM12 LSM3 LSR MAPKAPK3 MARCKS MCMBP MEN1 METTL1 MFAP1 MIA3 MLLT1 MMP14 MPHOSPH10 MPZL1 MRRF MSH3 MTA2 MTAP MYO1B MYSM1 NBN NCBP3 NCSTN NECAP2 NHERF1 NOL7 NOL8 NOMO1 NOP14 NOP56 NOP9 NOSIP NPM3 NQO2 NR6A1 NSD2 NT5DC1 NUP107 NUP155 NUP205 NUP37 NUP54 NUP98 OGFOD1 OGT ORC5 OSBPL8 P3H1 P3H2 PAAF1 PAF1 PAPSS1 PARVB PBRM1 PCF11 PDIA4 PDS5B PELP1 PFAS PHF14 PHF3 PHIP PHLDB2 PLCH1 PLRG1 PMS2 PNN POLD1 POLR1E POLR2A POLR2B POLR2C POTEF PPIL4 PPP1R10 PPP4R2 PPP4R3A PPT1 PRCP PRP4K PRPF3 PRPF31 PRPF40A PRPF6 PRPF8 PYCARD RAB25 RAD54L2 RALGPS2 RAP2B RBBP4 RBBP6 RBM17 RBM25 RBM39 RBM5 RBM6 RCOR2 RECQL REXO4 RFC3 RNASEH2A RNF20 RNF40 RPS4Y1 RRP9 RSL1D1 RTF1 S100A10 S100A11 SAE1 SAFB SAFB2 SALL1 SALL3 SART1 SBNO1 SC5D SCAF1 SCAF4 SCAF8 SCD SCML2 SEC61B SEL1L SERPINB9 SF3A3 SF3B1 SF3B2 SF3B6 SH3BP1 SHMT1 SIN3A SIRAL1 SLC16A1 SLC27A3 SLC7A6OS SLTM SMAD4 SMARCA4 SMARCC1 SMARCC2 SMARCD1 SMARCD2 SMARCE1 SMC1A SMC3 SMG6 SMU1 SND1 SNRNP70 SNRPA1 SNRPD2 SNRPE SNW1 SNX33 SON SPCS3 SPOUT1 SPTLC1 SQLE SRP14 SRP19 SRP68 SRP72 SRRT SRSF10 SRSF2 SRSF3 SRSF5 SRSF6 SRSF9 STT3A STXBP2 STXBP4 SUB1 SUPT16H SUPT5H TAF15 TARBP2 TATDN1 TCF20 TCF4 TGIF2 THOC2 THRAP3 THUMPD1 TMED2 TOP1 TOP2B TPR TRIM33 TRIR TRMT1 TUBA1C TUBB U2AF2 U2SURP UBLCP1 UBR5 UBXN7 UGDH UIMC1 UNC119B UNC45A USP11 USP39 UTP3 WASHC2A WBP11 WDR48 WDR70 WDR74 WDR89 WTAP XPC XPO5 XRCC6 XRN2 ZC3H13 ZC3H18 ZC3H4 ZC3HAV1 ZC3HC1 ZMYM2 ZNF326 ZNF48 ZNF609 ZNF638 ZNHIT2

Column: 41598_2025_24649_MOESM3_ESM.xlsx-Cluster6-Protein
Genes (466): AAK1 ABCD3 ABHD10 ABHD11 ABHD14A-ACY1 ABLIM1 ABR ACAA1 ACAA2 ACADM ACADS ACADSB ACAT1 ACO1 ACO2 ACOT13 ACP2 ACSF3 ACTN2 ACTN3 ACTR5 ADAM10 ADPRHL1 AEBP1 AFG3L2 AGK AGL AGRN AIFM1 AK1 AK2 AK3 ALDH4A1 ALDH9A1 ALDOC ANK2 ANK3 APOBEC2 APOO ARF4 ARHGAP1 ARL6IP5 ARMCX1 ARMCX2 ARMCX3 ARPC2 ASPH ATAD1 ATP11A ATP13A1 ATP1A1 ATP1B1 ATP5F1A ATP5F1B ATP5F1D ATP5F1E ATP5MF-PTCD1 ATP5PB ATP5PF ATP5PO ATP6V0D1 ATP6V1B2 ATP6V1H BAG2 BAK1 BCAM BCL2L13 BCS1L BDH2 BPNT1 BZW2 CAPN1 CAPNS1 CAPZA2 CAPZB CBR4 CC2D1A CD81 CDH2 CENPE CHCHD6 CHMP6 CHN1 CIRBP CISD1 CKB CKM CKMT2 CMAS CNN1 CNP COA3 COG7 COMMD9 COPS4 COQ9 COX6C COXFA4 CPT2 CPVL CRYZ CS CSRP3 CTNNA1 CTNNA3 CTNNB1 CYB5R1 CYC1 DBNL DECR1 DES DIS3L2 DLAT DLD DLST DNPEP DPP7 DPYSL4 DYNC1LI2 ECH1 ECHS1 ECI1 ECI2 EEA1 EHD4 EIF2B3 ENDOG ENO2 ENO3 EPDR1 EPHX2 EPS15 ERGIC1 ETFA ETFB ETFDH ETHE1 EZR FABP3 FAM162A FH FHL2 FIS1 FKBP1A FKBP5 FLOT1 FLOT2 FREM2 FXYD6 GAA GADD45GIP1 GALC GALNT2 GATM GBA1 GFM2 GGH GLB1 GLUD1 GM2A GOSR1 GOT1 GOT2 GPI GRHPR GSN GSR GSTK1 GSTM3 GYS1 H1-0 HADH HADHA HADHB HCN4 HDHD2 HIBADH HIBCH HIKESHI HIP1R HK2 HMGN3 HMGN4 HOMER1 HP1BP3 HRC HSD17B12 HSD17B8 HSDL1 HSDL2 HSPB1 HSPB8 IARS2 IDH2 IDH3A IDH3B IGFBP5 IMMT IRF2BPL ITGA6 ITGA7 ITGAV ITGB1BP2 ITSN2 IVD JPH2 KIAA1217 KIF3B LAMA2 LAMA5 LAMB2 LAMC1 LAMTOR1 LAP3 LDB3 LEMD2 LGALS3 LGMN LMNA LPCAT4 LRBA LRP1 LRRC47 LYPLAL1 MACROD1 MAGED2 MAP4K4 MAPK1 MAPKAPK2 MB MCCC2 MDH2 ME2 MFN2 MGST3 MICAL3 MMAB MRPL24 MRPL3 MRPL38 MRPS14 MRPS15 MRPS18B MRPS21 MRPS25 MRPS26 MRPS9 MSN MT-CO2 MTCH1 MTCH2 MTDH MTIF3 MYH13 MYH2 MYH6 MYH7 MYH7B MYL3 MYL7 MYO18A MYO1C MYOZ2 NARS2 NAV2 NAXE NDRG2 NDUFA10 NDUFA12 NDUFA5 NDUFA6 NDUFA9 NDUFAF3 NDUFAF4 NDUFB5 NDUFB6 NDUFB8 NDUFB9 NDUFS2 NDUFS3 NDUFS4 NDUFS5 NDUFS7 NDUFS8 NDUFV1 NDUFV2 NEDD8-MDP1 NEMF NEXN NHLRC2 NIPSNAP2 NIT2 NME3 NME4 NNT NPEPPS NRBP1 NT5C NUDT3 NUDT5 OBSL1 OCIAD1 OGDH OSBP OTUD4 OXR1 PAIP1 PANK4 PCBD1 PCCA PDHB PDHX PFKP PGAM1 PGAM2 PGAP1 PGK1 PGM1 PGM5 PHB1 PHB2 PICALM PIP4K2A PKM PLEKHA7 PLXNB2 PMVK POFUT2 PPFIA1 PPIF PPP1R12A PPP1R21 PPP2R5A PPP6R1 PRDX1 PRDX3 PRDX5 PREP PRKAA2 PRKACA PRKAG2 PRKAR2B PRKCA PRSS1 PRUNE1 PSMB4 PSMB5 PSMB6 PSME1 PTGES2 PTPN23 PXN PYGB PYGL PYGM QDPR RAB2A RAB4A RAB6A RAB9A RAP1A RBBP9 RBCK1 RDH13 RDH14 REEP6 RIOX1 RMDN1 RMDN3 RNF185 RO60 RTN4 RTN4IP1 RUSF1 RYR2 SAMM50 SCAMP1 SCCPDH SDHA SDHB SEC63 SEPTIN6 SERPINI1 SH3BGRL SIRT3 SLC25A11 SLC25A12 SLC25A20 SLC25A21 SLC25A3 SLC25A4 SLC25A5 SLC25A6 SLC35B2 SLC38A10 SLC8A1 SNCA SNTA1 SNX27 SNX9 SOD2 SORT1 SPRYD4 SPTBN1 SSBP1 STARD7 STK39 STT3B STX12 STX4 SUCLA2 SUCLG1 SUCLG2 SUOX SVIL SYNPO2L SYNRG TAB1 TACO1 TARS3 TBC1D10B TGM2 TJP1 TM7SF2 TM9SF4 TMCO1 TMEM126A TMEM163 TMEM201 TMEM245 TMEM41A TMOD1 TMTC3 TNNI1 TNNT2 TNRC6B TOMM20 TPI1 TPM1 TPP1 TRIP4 TUBB4B TUFM TYRO3 UACA UBE3A UBE3C UBQLN2 UCKL1 UNC45B UQCRC2 UQCRFS1 USP13 USP28 USP9X VANGL1 VCL VDAC1 VPS28 VTA1 VTI1B WARS2 WBP2 WDR44 XIRP1 YJU2

Column: 41598_2025_24649_MOESM4_ESM.xlsx-D0-Protein_name
Genes (31): AASS ALB ANXA1 ARHGEF12 DNMT3B DPPA4 ECPAS FGF2 FHIP2A GATA6 GLDC GNB4 HMGCL HSPA2 ID1 ITPK1 JARID2 L1TD1 LARP1B LMCD1 MDN1 PODXL PPP2R3A PTGFRN RBP1 RFX5 SAMHD1 SIRT1 TAGLN TSPAN6 WEE1

Column: 41598_2025_24649_MOESM4_ESM.xlsx-D1-Protein_name
Genes (9): CACHD1 DKK4 EPHA2 FTL IFITM3 LSR NQO2 SLC7A5 VAMP8

Column: 41598_2025_24649_MOESM4_ESM.xlsx-D3-Protein_name
Genes (8): ANPEP CDC42EP4 HVCN1 ITGA5 PDGFRA POTEF PRRX2 SC5D

Column: 41598_2025_24649_MOESM4_ESM.xlsx-D12-Protein_name
Genes (179): ABLIM1 ACAA1 ACADS ACADSB ACAT1 ACO2 ACP2 ACSL1 ACTN2 ACTN3 ADPRHL1 AEBP1 AIFM1 AK1 AK3 ALDH4A1 ANK2 APOBEC2 ARHGAP1 ARL6IP5 ASPH ATP1A1 ATP1B1 ATP5F1D ATP5MF-PTCD1 ATP5PB ATP5PO BAG3 BCAM BCO2 CBR4 CDH2 CHCHD6 CKM COQ9 CPVL CRAT CS CSRP3 CTNNA3 CYB5R1 DECR1 DES DLAT DPP7 ECH1 ECI1 ENDOG ENO3 ETFA ETFB FABP3 FBN2 FH FHL2 FIS1 GALC GATM GOT1 GPI GSN GSTK1 GSTM3 GYS1 HADHA HADHB HAGH HCN4 HIBADH HK2 HMGN3 HMGN4 HP1BP3 HRC HSD17B8 HSDL1 HSDL2 HSPB1 HSPB8 HSPG2 HTRA1 IDH2 IDH3A IDH3B INPP5A ITGA7 JPH2 LAMA2 LAMA5 LAMB2 LAMC1 LDB3 MACROD1 MAPK9 MB MDH2 MGARP MGST3 MICAL3 MRC2 MRPS21 MYH13 MYH6 MYH7 MYH7B MYL3 MYL7 MYO18A MYOM1 MYOZ2 NDRG2 NDUFA12 NDUFA9 NDUFB5 NDUFB7 NDUFB8 NDUFB9 NDUFS3 NDUFS5 NDUFS7 NDUFS8 NDUFV2 NEBL NES NEXN NID2 NIPSNAP2 NIPSNAP3A NNT OBSL1 PCBD1 PDHB PDHX PDK1 PFKP PGAM2 PGM1 PGM5 PIP4K2A PKP2 PLEKHA7 PRDX5 PRKAA2 PRKACA PRKAR2B PRUNE1 PURB PYGB PYGM REEP6 RTN4 SCARB2 SDHB SIRT3 SLC25A11 SLC25A12 SLC25A20 SLC25A4 SLC8A1 SNCA SNTA1 SOD2 SORT1 STK39 SUCLA2 SUCLG1 SUCLG2 SVIL SYNPO2L TGM2 TMEM163 TMEM245 TMOD1 TNNT2 TPM1 TRIP4 UNC45B VCAN XIRP1

Column: 41598_2025_24649_MOESM4_ESM.xlsx-Membrane_proteins-Gene
Genes (27): ANPEP ATP1A1 ATP1B1 BCAM CACHD1 CADM1 CDH2 EPHA2 HCN4 HVCN1 IFITM3 ITGA5 ITGA7 LSR PDGFRA PODXL PTGFRN PTPRK SHISA2 SIRPA SLC7A5 SLC8A1 SORT1 TSPAN6 VAMP8 VCAN WLS

Column: 41598_2025_24649_MOESM6_ESM.xlsx-Transitional_specific_proteins-Protein_name
Genes (63): AASS ALB ANXA1 ARHGEF12 ATP11A ATP5PF BRI3BP CA2 CACHD1 CD63 CDH2 CENPE CGNL1 CNN1 DKK4 DNMT3B DPPA4 DROSHA ECPAS EPHA2 FGF2 FHIP2A FSTL1 FTL GATA6 GCN1 GLDC GNB4 HMGCL HRC HSPA2 ID1 IFITM3 ITPK1 JARID2 L1TD1 LARP1B LMCD1 LSR MDN1 NQO2 P3H2 PARVB PODXL PPP2R3A PTGFRN RBP1 RBPMS2 RFX5 RNF185 S100A10 SAMHD1 SCD5 SERPINB9 SIRT1 SLC7A5 TAGLN TSPAN6 USP9X VAMP8 VANGL1 WEE1 ZNHIT2

Column: 41598_2025_24649_MOESM6_ESM.xlsx-Transitional_specific_proteins-Protein_name_1
Genes (290): ACAT2 ACSL4 ADA ADD2 AHNAK AJUBA AK4 ALDH2 ALPK3 ALPL ANLN ANPEP ANXA2 ANXA3 ANXA6 AP1M2 ARHGEF10 ARHGEF12 ARMC6 ARVCF ASNS ATAT1 ATF1 ATM ATP2B4 AURKA BLTP1 BTF3 BUB1 C1QBP CACHD1 CALM2 CAP2 CAPRIN1 CBLB CCDC86 CCNB1 CD99 CDC123 CDC42EP4 CDC7 CDK6 CDYL CENPE CFAP20 CHEK1 CKMT1B CLDN6 COA7 COL1A1 COL2A1 COX7A2 COX7C CPE CPT1A CRABP1 CRABP2 CSNK1E CST3 CTNNB1 CTSV CYCS CYP27A1 DCLK1 DCUN1D1 DDX21 DHFR DKK4 DNMT3B DOCK1 DPPA4 DPY19L1 DYNC1I1 EEF1B2 EFS EIF1 ELMO1 EPCAM EPHA2 EPHB2 EPHB3 EXOSC5 F11R FAM3C FASN FASTKD4 FBN2 FGF2 FLNC FN1 FOXK1 FTH1 FTL FXYD6 GABARAPL2 GANAB GATA6 GCA GCSH GLA GLDC GLIPR2 GOLM1 GPC4 H1-0 H1-10 H1-2 H1-4 H1-5 H2AC4 HACL1 HAUS5 HMGA2 HMGN2 HMGN4 HMGN5 HMOX1 HOMER3 HRC HSPA2 HTRA1 HVCN1 HYPK IFITM3 IMMT INA INTS1 ISYNA1 ITGA5 JCAD KDM4B KIF11 KIF2C KPNA2 KRT18 KRT19 KRT8 L1TD1 LAD1 LAMA1 LANCL1 LGALS3BP LIMA1 LPGAT1 LRRFIP1 LSR MACROH2A2 MALT1 MAP7D1 MARK3 MED23 METAP2 MKI67 MORF4L1 MORF4L2 MOV10 MRC2 MRFAP1 MTHFD2 MVB12B MYADM MYLK3 NAV2 NBEA NCAM1 NID1 NIP7 NOPCHAP1 NQO2 NR2F2 NR6A1 NRP2 NUBP1 NUDT9 NUFIP2 NXT1 OAT OCLN P3H4 P4HA2 PAWR PBX1 PBX2 PBX3 PCBP4 PDAP1 PDCD4 PDCL3 PDGFRA PDLIM7 PEF1 PI4KA PINX1 PKP2 PLIN2 PLK1 PNO1 PODXL POTEF POU5F1 PPP1R11 PPP1R14C PPP2R3A PREX1 PRRX2 PRTG PRXL2A PSAT1 PSIP1 PTGIS PTMA RALGAPB RANBP1 RCN3 RDH11 RFX5 RHOC RIF1 RILPL1 RPF2 RPL7L1 RPLP1 RPLP2 RPS15 RPS23 RRM2 RRP36 S100A10 S100A11 S100A13 SALL1 SALL2 SAMHD1 SAPCD2 SC5D SGSH SH3BGRL3 SKA2 SKA3 SLC38A1 SLC39A10 SLC39A14 SLC3A2 SLC7A3 SLC7A5 SMPDL3B SMTNL2 SOX11 SPART SPDL1 SPICE1 SQSTM1 STK11IP SUMO3 TACC3 TARS3 TASOR TENM4 TGOLN2 TIPIN TJP2 TMEM87A TNC TP53I11 TRABD TRRAP TTC1 TTK TUBB2A TUBB2B TXLNG TXNDC9 UBAP2 UBE2C UBE2S UCHL1 UGP2 USP24 VAMP8 VANGL1 VAT1L VIM WARS1 WDR81 WNT2 ZFC3H1 ZIC2 ZMIZ1 ZNF608 ZWINT

Column: 41598_2025_24649_MOESM6_ESM.xlsx-Transitional_specific_proteins-Protein_name_2
Genes (251): AATF ABCF1 ACOX1 ACTA1 ACTN2 ACTN3 AHNAK AKAP8L ALPL ANP32B ANP32E ANPEP ANXA2 APOBEC2 APOC3 ARHGEF12 ASF1B ASS1 ATP5F1E BAIAP2L1 BCO2 BPNT2 BRD3 BSG BUD13 CA2 CALB2 CALR CAP2 CASZ1 CBX1 CBX5 CCDC47 CD99 CDC42EP4 CEBPZ CELF2 CFDP1 CHAF1A CHD1 CHN1 CNN1 COIL COL14A1 CRIP2 CTCF CTNND2 CTSV DDX21 DDX27 DEK DENND5B DKC1 DNTTIP2 EBNA1BP2 ENO3 ESF1 EZR FABP3 FABP5 FAU FILIP1 FIP1L1 FN1 FSTL1 FTSJ3 FUS FYTTD1 GALC GATM GFPT2 GINS3 GNL2 GPD2 GSTO1 H1-1 H1-2 H1-3 H1-4 H1-5 HACL1 HAGH HCN4 HDAC1 HDAC2 HDGF HLA-A HMGA1 HMGA2 HMGB1 HMGB2 HMGB3 HMGN1 HMGN2 HMGN4 HNRNPCL4 HNRNPU HNRNPUL2 HRC HS2ST1 HSP90B1 HSPB1 HSPB8 HVCN1 HYOU1 IMMT INPP5A ITGA5 ITGB1BP2 JCAD KCTD12 KHDRBS2 KNOP1 LCP1 LMOD1 LUC7L MAP1B MARCKS MARCKSL1 MESD MFAP1 MGARP MPP7 MPZL1 MSH6 MYH13 MYH2 MYH6 MYH7B MYL3 MYL4 MYL7 MYOM1 NASP NCAM1 NCBP3 NDRG2 NEBL NEXN NOC2L NOP14 NOP56 NOP58 NPM1 NR2F2 NUCKS1 NUCLEOLIN P3H2 PALLD PALM PALM2AKAP2 PANK2 PBDC1 PCNP PDAP1 PDGFRA PDK1 PDLIM1 PDLIM5 PFKM PGM5 PKP2 PLCH1 PLEKHA7 POLD3 POTEF PPHLN1 PPM1G PPP1R14C PQBP1 PRDX1 PRKACA PRKAG2 PRKCA PRRX2 PSIP1 PTMA PTMS PYGM RALBP1 RBM28 RBM38 RBM39 RBM6 REEP6 REXO4 RFC1 RFTN1 RNASEH2A RRBP1 RSL1D1 RYR2 S100A10 S100A11 SALL1 SALL3 SALL4 SC5D SCD5 SECISBP2 SEL1L SERPINI1 SET SF3B2 SHISA2 SKA2 SLC25A20 SLC25A21 SLC25A4 SLC8A1 SMARCC1 SMARCD3 SMARCE1 SMYD1 SNTA1 SOX11 SRSF3 SSB SSR1 SSRP1 SUB1 SUPT16H SVIL TAF15 TBX2 TBX20 TCF4 TGM2 THRAP3 TM7SF2 TMOD1 TNNC1 TNNI1 TNNT2 TOP2B TOR1AIP2 TPM1 TRIO TYMS UBE2L6 UNC45B UTP3 VRTN WBP2 WDR43 WNT2 XIRP1 XPR1 YBX1 ZC2HC1A ZFC3H1

Column: 41598_2025_24649_MOESM6_ESM.xlsx-Transitional_specific_proteins-Protein_name_3
Genes (313): ABHD11 ABLIM1 ACAA1 ACAD8 ACADS ACADSB ACAT1 ACO2 ACOT13 ACP2 ACSF3 ACSL1 ACTN2 ACTN3 ACTR8 ADAM10 ADPRHL1 AEBP1 AIFM1 AK1 AK3 ALDH4A1 ANK2 APOBEC2 ARHGAP1 ARL6IP5 ARSB ASPH ATP1A1 ATP1A2 ATP1B1 ATP5F1D ATP5MF-PTCD1 ATP5PB ATP5PO BAG3 BCAM BCO2 CACHD1 CALR CAPZB CBR4 CBX1 CD81 CDH2 CDK2AP1 CHCHD6 CISD1 CKM CKMT2 COIL COL1A1 COL1A2 COQ9 COX7A2 COX7C COXFA4 CPVL CRABP2 CRAT CS CSRP2 CSRP3 CTNNA3 CTTN CYB5R1 CYCS CYP27A1 DECR1 DES DLAT DOCK1 DOCK6 DPP7 ECH1 ECI1 EFS ENDOG ENO3 EPHX2 ERBB2 ETFA ETFB ETFDH FABP3 FAM162A FASN FBN2 FDFT1 FH FHL2 FIS1 FKBP10 FXYD6 GABARAPL2 GALC GANAB GATAD1 GATM GBA1 GM2A GOT1 GPI GSN GSTK1 GSTM3 GYS1 H1-0 H1-5 H2BC5 HADHA HADHB HAGH HCN4 HDGF HDGFL3 HIBADH HK2 HMGA1 HMGA2 HMGB1 HMGB2 HMGN1 HMGN2 HMGN3 HMGN4 HNRNPUL2 HP1BP3 HRC HSD17B8 HSDL1 HSDL2 HSPB1 HSPB8 HSPG2 HTRA1 HVCN1 HYPK IDH2 IDH3A IDH3B IMPA2 INPP5A ISYNA1 ITGA6 ITGA7 ITGAV IVD JPH2 KRT18 KRT19 KRT8 LAMA2 LAMA5 LAMB2 LAMC1 LCP1 LDB3 LGALS3 LGALS3BP LGMN LIN28A LMNA MACROD1 MANBA MAPK9 MB MDH2 MED16 MED23 MFAP1 MGARP MGST3 MICAL3 MRC2 MRPS21 MT-CO2 MTDH MYH13 MYH6 MYH7 MYH7B MYL3 MYL7 MYO18A MYOM1 MYOZ2 NCAM1 NCBP3 NDRG2 NDUFA12 NDUFA5 NDUFA9 NDUFB5 NDUFB7 NDUFB8 NDUFB9 NDUFS3 NDUFS4 NDUFS5 NDUFS7 NDUFS8 NDUFV2 NEBL NES NEXN NID2 NIPSNAP2 NIPSNAP3A NNT NOAZFP NR6A1 NT5DC1 OBSL1 PANK2 PBX3 PBXIP1 PCBD1 PDAP1 PDHB PDHX PDK1 PDLIM7 PEX14 PFKP PGAM2 PGM1 PGM5 PIGO PIP4K2A PKP2 PLEKHA7 PLXNB2 PMS2 POLA2 PPIF PPP1R12A PPP2R5A PRCP PRDX5 PRKAA2 PRKACA PRKAR2B PRRX2 PRTG PRUNE1 PTGIS PTMS PURB PYGB PYGM RAB8B RAB9A RALBP1 RBM6 RBPMS2 REEP5 REEP6 RTN4 SCARB2 SCD SCD5 SCP2 SDHB SEL1L SH3BGRL3 SHISA2 SIRT3 SLC25A11 SLC25A12 SLC25A20 SLC25A4 SLC25A5 SLC2A1 SLC38A10 SLC8A1 SMARCC2 SNCA SNTA1 SOAT1 SOD2 SORT1 SOX11 SPICE1 SRSF3 STK39 STMN1 STT3B SUB1 SUCLA2 SUCLG1 SUCLG2 SVIL SYNPO2L TACO1 TGM2 TMEM163 TMEM245 TMOD1 TNC TNNT2 TPM1 TPP1 TRA2A TRIP4 TUBA4A UNC45B USP11 VCAN VIM XIRP1 ZC3HC1 ZMYM3
